Paper: PMC3280973
Source: Rummagene, which extracts columns of genes from supplementary tables. Genes are given as human symbols even where the study used another organism, and not in the table's order.

Column: pgen.1002533.s003.pdf-0-Unnamed_0
Caption: harbored deletions of ETV6, RB1 and EBF1 (P = 0.007, P<0.001 and P<0.001 respectively; **Table S1**)  BTG1 microdeletions co-occur with deletions in recurrently affected genes in BCP-ALL. aBecause of missing values, numbers do not always add up to 722 BCP-ALL cases.(PDF)  Click here for additional data file
Genes (7): CDKN2A, CDKN2B, EBF1, ETV6, IKZF1, PAX5, RB1
